Paper: PMC13612542
Source: Rummagene, which extracts columns of genes from supplementary tables. Genes are given as human symbols even where the study used another organism, and not in the table's order.

Column: Table1.xlsx-Table_S1-gene
Genes (274): ABCG5, ABLIM3, ACLY, ACOT12, ACOT4, ACTG1, ADCY1, ADH1C, ADH5, ALAS2, ALDH1A1, ANGPTL4, AQP6, AQP8, ARRDC2, ATG7, BECN1, BMAL1, BNIP3, C9, CA3, CBR1, CBS, CCKAR, CCKBR, CCN2, CD163, CDC42EP2, CHMP6, CLDN1, COBLL1, COL15A1, COL3A1, COQ7, COX5B, CPT1A, CREBBP, CRY1, CRYAA, CRYAB, CRYM, CSTPP1, CYC1, CYP2E1, CYP2F1, CYP2J2, CYP7A1, DBP, DDI2, DECR1, DECR2, DHCR7, DLAT, DNASE1L2, DPP10, DPP4, DPP9, DUSP1, EHHADH, EIF4EBP1, EIF4EBP2, ELOVL1, ELOVL4, ENPEP, EP300, EPB41, ERN2, ETFB, EXTL1, FAAH, FABP5, FAM107A, FAM120B, FAP, FKBP5, FMO3, FOXA1, FOXA2, FOXC1, FOXC2, FOXD2, FOXD3, FOXD4L1, FOXE1, FOXI2, FZD1, G0S2, G6PD, GATA2, GATA3, GCK, GCLC, GHR, GPD2, GPR146, GTF2IRD1, GYS2, H4C11, H4C12, H4C13, H4C14, H4C15, H4C16, H4C2, H4C3, H4C4, H4C5, H4C6, H4C8, H4C9, HACL1, HADHA, HCAR2, HDAC1, HDAC2, HERPUD1, HHAT, HIPK2, HK2, HKDC1, HSD17B2, HSD3B1, HSF2, HSPA5, HSPB6, HSPB7, IFIH1, IFRD1, IGF1R, IGFBP2, INHBE, INMT, INSIG1, INSR, INSRR, IRF7, IRS1, IRS2, IRS4, ITCH, KCNA1, KCNA10, KCNA2, KCNA3, KCNA4, KCNA5, KCNA6, KCNA7, KLF10, KLF15, KLF9, KNL1, LITAF, LPIN1, LY6E, MAP3K6, MAST1, MAST2, MAST3, MAST4, MAT1A, MAT2A, MCRIP2, MDH2, METTL21C, MGP, MMP15, MTOR, NAT8, NDUFB5, NFE2, NFE2L1, NFE2L2, NFE2L3, NFKBIA, NR1D1, NR1I3, NTF3, NTN3, PDIA3, PER1, PER2, PHF19, PHLDA1, PIK3C3, PIK3CA, PIK3CB, PIK3CD, PIK3CG, PIM3, PLA2G12A, PLCXD3, PLIN4, PLIN5, POR, PPARA, PPAT, PPP4R3A, PPP4R3B, PRDX1, PRDX2, PRDX4, PRKAA1, PRKAA2, PSMB8, PTPRJ, R3HDM2, RAB10, RAB5A, RAB5B, RAB5C, RAB7A, RBP7, RDH16, RGS16, RHBDD2, RHEB, RHEBL1, RHOBTB1, RPL31, RRAGA, RRAGB, SALL1, SC5D, SCLY, SCRT1, SDS, SERPINH1, SIRT1, SIRT2, SIRT3, SLC10A2, SLC13A1, SLC13A2, SLC13A3, SLC13A5, SLC25A25, SLC25A42, SLC37A4, SLC6A6, SMOC1, SP2, SP4, SP5, SPHK2, SREBF1, SRXN1, ST3GAL5, STAC3, SULT1C2, SUN2, TMEM132D, TMEM218, TNFSF10, TNS2, TOB1, TP53I13, TSC2, TSC22D3, TTLL12, TXN, TXNDC8, UBE2L3, UCP2, ULK1, ULK2, USP2, VPS8, WEE1, WWP1, WWP2, ZBTB16, ZFP64, ZNF354A

Column: Table5.xlsx-03_single_factor_cox_results_0-Unnamed_0; Table6.xlsx-PH_Multivariate-Unnamed_0
Genes (26): ACLY, COX5B, CRYAB, DNASE1L2, DUSP1, FAP, FKBP5, FOXD4L1, G6PD, HSPB6, HSPB7, INSRR, KLF15, KLF9, NTF3, PHLDA1, PLIN4, PSMB8, RBP7, SLC13A5, SREBF1, STAC3, TP53I13, UCP2, ULK2, ZFP64

Column: Table9.xlsx-03_threshold_comparison_5e-7_vs-SYMBOL; Table10.xlsx-04_sensitivity_5e-8_QC_summary-SYMBOL
Genes (7): KLF9, RBP7, SLC13A5, SREBF1, TP53I13, ULK2, ZFP64
